Paper: PMC10293211 (part 5 of 5)
Source: Rummagene, which extracts columns of genes from supplementary tables. Genes are given as human symbols even where the study used another organism, and not in the table's order.

Column: 41598_2023_37606_MOESM2_ESM.xlsx-Moderate_vs_Controls_T1-gene_id
Caption: Supplementary Information 2
Genes (987): PLOD1, SERPING1, IFIT1, EPHB1, FFAR2, CLEC1B, FBXL16, HLA-DQB2, UBQLNL, NOXA1, TPT1, SEC14L3, TOM1, CKAP4, ZFAND1, SIGLEC14, BRICD5, ZCCHC18, TGM2, UCHL1, BMX, ZNF83, ABLIM3, RPS24, NECTIN2, ZNF302, POU2AF1, ADH5, HLTF, SPATC1, ASPSCR1, UPB1, MICOS10-NBL1, FCER1G, PBK, TRIM5, OTX1, GSN, TEDC2, RAP2B, MCAT, PLEKHB2, HPDL, RETN, LY6E, DBN1, CD38, CYLD, OPLAH, NOG, HLA-DQB1, IRF9, OAS2, ANKRD22, PAGE2, CCDC14, FAM117B, MSRB2, VPS13A, FKBP11, MX1, GPATCH11, LHFPL5, ZNF540, RPL7, BCL3, SIPA1L2, SELENOK, NELL2, CDK1, TIMP2, GNA15, H3C8, CACNA1E, KLHDC8B, MT1HL1, H2BC13, GZMA, PID1, RPL35A, AKAP11, H2AC14, TMEM51, CTDSPL2, CTSD, GGTLC1, NT5C1A, GDF15, ZBP1, ZNF684, KIF2C, OIP5, GCSAM, PRKCD, DHCR24, GNPDA2, ESCO2, RPS3A, GALM, NOP53, THEMIS, CCDC194, ALG13, TRAF1, TMEM161B, RPS18, RPL24, GRAMD1B, CKM, CNTNAP3, TMEM42, MVB12A, G0S2, RPL9, CARD16, OTP, TAGLN, SPC25, H2AC13, ZFP90, SELL, PRKACB, OLFML2B, TCTN1, KIR2DL4, IFIT3, SYT17, POGLUT1, STPG3, CDKN1C, SPINK2, CES1, APOBR, PDIA4, ISG20, AKIRIN2, PRRG4, AMPD2, LAG3, ANGPT1, TK1, DYSF, ZC2HC1A, PIK3AP1, RPS23, CTTN, GPR141, RPS5, CACNG6, CTSA, ZNF141, CCL2, MPIG6B, ZNF92, PTX3, KIAA0319L, HSF2, ACVR1C, TNFRSF25, USP18, MAPK14, FBXO6, MATCAP1, CFAP97, AEBP2, MATK, FSTL3, C2, RORA, PGD, PPIP5K2, GPR84, CD52, JUP, CTSO, MS4A2, MYBL1, SH2D1A, BUB3, BIK, GCNT4, PKMYT1, CCDC91, TSSK4, COX7B, BST2, CDCA2, SLC38A5, HLA-DMB, MAPK4, VASP, ZSWIM7, ASPRV1, UBE2Q2, OTOA, RNASE1, LMBRD1, ZNF831, MDK, PRSS36, RPL4, CD3D, TLN1, HK3, COMMD6, C1S, H2AC4, TPPP3, HMGB4, BAMBI, PML, CXCR6, DDX60L, PARP12, SP110, HLX, IL18R1, CDCA5, SOCS1, CD96, RSL24D1, SLC6A12, FERMT3, COXFA4, OLIG1, TMEM119, B4GALT5, LILRB3, HAT1, ITGA7, ZNFX1, EGF, NYX, EIF2AK2, BCL11A, P2RY14, USP53, KLRC1, S100A11, DCAF17, STYXL1, HMMR, MT1E, H3C7, RNF11, KLF9, ZNF438, FANCA, CEP55, PFKFB3, ACTA2, TYMS, KRTAP19-2, APOL6, FCAR, UPP1, SPNS3, RIGI, ZZZ3, TFF3, RPGRIP1, MED14, HLA-DPA1, EEF1A1, ALOX12, STAT1, AZU1, LUC7L3, ZC3H12B, SPP1, TNNT1, KPTN, RPL23, CD14, RRBP1, SORBS3, KPNA5, CENPM, SLC26A8, TRAT1, STAT2, RELL1, EEF2, DDAH2, CDT1, STYX, CMTM5, ZNF383, RABGAP1L, LGALS9C, LIMK2, MS4A1, SLC38A10, DTX3L, RPL17, IL27, GINS1, CNTNAP3B, KIAA1958, GTPBP1, H2AC16, OR2W3, H3C10, GGH, VPS51, TOMM7, SMTNL1, SRSF6, QPCT, MZB1, STAC3, KCNN3, GPR20, H3-7, SMIM13, ELANE, GALNT14, TIGD3, CENPA, RPSA2, ITM2C, TAP2, CRIP2, GBA1, THEM4, BPI, ZNF12, PSMB9, IGF1, RPL41, ZNF354B, FANCM, MBNL2, PADI4, HERC6, AP5B1, H2AC17, SLC2A5, A1BG, DDX60, SLC2A3, H2AC12, RPS10, TMEM158, PTCRA, JPH4, SIGLEC1, C12orf57, TMEM256, RPL31, TMEM168, EEA1, CHML, ITGB3, XCL1, TRIM22, TBXA2R, KLHDC7B, S100A9, OAS1, HLA-B, MCEMP1, GPR162, SLC2A14, HAGH, ANKRD49, PURA, LYPD2, RPLP0, TLE4, COMMD8, FMNL1, NEURL1, CCDC78, H2AC7, BIRC5, FCGR1A, LOC101926994, CCN3, SPATS2L, ARL14EP, BAALC, TIMM10, SMN1, FCER1A, H3C2, EPB42, PIK3R1, TMC4, HP, HIGD2B, RLIG1, EIF3E, TROAP, ZFP30, DEPP1, RPS14, PPARG, DMAC1, RAD51, TRIP13, TNFRSF17, IGLL1, OTOF, SCO2, RSAD2, RPL21, RPS25, CEP290, LTB4R, TPX2, MS4A4A, PLCB1, LAMA3, NUB1, FCRL5, IFIT2, KCNJ15, SLC38A1, C3AR1, CCRL2, LRG1, RPS20, CNOT6L, GP1BB, RPH3A, NT5M, LEPROTL1, AOC1, GGTA1, CEP295NL, CMIP, RPL35, HDC, IRF7, MYBPC3, MS4A14, CRISP2, RPS21, MAP4K5, PI16, H4C8, GBP3, TRABD2A, IL23A, CACNA1A, SLC27A5, RPL10L, ADCY3, VPS50, PDP1, CAMKK2, RAD54L, H3C15, RNF213, TAP1, TNFAIP6, ACOXL, CCNB1, GPR42, FFAR3, CYP4F2, ASPH, GBP1, SESN3, SLC9A1, CCDC71L, FAM180A, GSKIP, PARP14, CYP2R1, CHAC1, RALGAPA1, DYRK2, H2BC17, GRN, GABRP, CDC45, MIER3, PSAT1, IFI35, LPAR6, LEF1, GADD45B, PPP1CB, P2RY6, IL5RA, SMIM1, CD40LG, SH2D1B, CSRNP1, HINT1, H4C4, REEP5, ENOX1, FAM20A, SUCO, NUSAP1, PEAR1, CD177, NCF1, ZYX, SP4, SHISA5, H3C4, IFI16, RPS17, PAGE2B, LANCL1, ARFRP1, TMEM14C, NEXN, SDC1, DPP4, WWP1, INPP4B, MRC2, H2AC15, BEND7, DTL, PANK3, HES4, IFI30, C1QB, ATOSA, SH3YL1, TXNDC5, GTSE1, LGALS9, PKIA, CDC42EP1, HPR, CLIC4, RPL15, LONP2, CCR3, PHC3, LMNB1, RPL26, ITLN1, RPS15A, IFITM1, IGIP, MICB, NKX1-2, MT2A, SOCS4, B3GNT8, PHGDH, RFLNB, RYK, EXOSC4, NAP1L1, GAS2L1, LAP3, BACH1, PNPLA1, DHX58, EXOC3L1, SQOR, PRG3, H2BC14, IFITM3, IGLL5, MCM4, PLAUR, CD200R1, GADD45G, OASL, GATA2, CHEK1, CAVIN3, TTLL8, ASB2, ETV7, CR1L, DSC1, MRFAP1L1, ZNF550, XAF1, H2BC11, ACSL1, ZBED5, STRADB, H2BC12, PTTG1, PADI6, TP53I3, ZNF608, TMEM267, IFI27, CENPF, CREBL2, CDK5RAP2, IRAK3, CNOT7, RPL34, DISC1, C21orf58, RNASE2, FPR2, OAS3, LTF, ZXDB, PHACTR1, ZBTB20, COX7C, KIFC1, SLC16A3, RPS27A, AIM2, CFAP36, VPS36, SLC3A2, RPL6, SCARF1, EIF3L, PPDPF, HPSE, CALR, PKM, CAPG, OLFM4, KCNA3, APOBEC3B, ZNF26, LILRA6, CROT, BBOF1, ITGA4, LCN2, RPS29, TNFSF13B, HOPX, AGL, SERPINA1, H2AC19, GZMK, OSBP2, ARHGEF11, PDLIM7, NTNG2, MYBL2, CEP104, CA8, KCTD14, PLIN3, BEX2, MRPS35, ACSM5, MGLL, HLA-DPB1, TMEM204, TUFT1, MOV10, OR52K2, CR1, IL1RAP, LDLR, MS4A7, MAFG, PCMTD2, IFIH1, GBP2, CLIC5, RNF141, RPL30, LRFN1, LCE1B, SKA1, ZNF112, ZCCHC2, HLA-DQA2, TRAF5, BATF2, MGST1, LGR6, NOC4L, RPL22, GLDC, LAMP3, H2BC9, OXSM, H1-5, FAM131C, MT1B, EPSTI1, KBTBD3, RNF19B, SPAG5, HLA-DOA, SP100, TUBE1, GTPBP2, WARS1, GNG14, RFX7, ANXA4, PHTF2, PCLAF, MKRN1, LOC100996701, KBTBD6, PIGA, PLEK2, PSTPIP2, KLRB1, GP6, ANKRD42, SLC1A3, DIAPH3, SELP, CYB5R2, SPTLC2, PYCR1, UBE2S, WDR36, PMP22, RGCC, SLC45A3, CCNB2, KLKB1, LRFN2, PARP9, SPOCD1, FHL2, SOCS3, FAM169A, MYL9, CLC, MGAM2, ANTXRL, RBM20, PDZK1IP1, UBE2L6, RAB20, MCM2, TMX3, ACRBP, VMO1, ABTB3, MANSC1, ITGB5, TREML1, PLAC8, C10orf105, NDST1, NEFL, PGLYRP1, AGRN, H2BC3, TMEM38A, EGFL7, INSL3, FRMD3, H2BC21, ALAS1, ZWINT, PASK, H3C12, PLBD1, NAPA, ZNF502, PDE4D, MEX3C, CLU, ABCA1, EEIG1, CEACAM3, RPS8, ARHGAP12, LRRN3, TRIM21, KLHL3, PLEKHA1, SIGLEC5, IFI44, NAIP, HERC5, HNRNPA1, ADM, C1QA, MARCO, CPA3, RNF208, RPL27, EPHX2, GPR27, ELMOD3, RPL5, RAB19, JCHAIN, ANKFY1, NT5DC2, TC2N, UBE3A, ZNF268, RPS6KA5, RPS27, PPP1R2, HESX1, FBXL13, IFITM2, GCH1, WFDC3, SS18L2, PDIK1L, GMPPB, TMT1B, TCN1, PDIA6, IL1RN, DHRS9, CXCR3, FAM76B, FIS1, KCNK7, CTNNA1, TMEM181, HLA-DQA1, RPL13A, TLR5, KLF1, PRR23D1, LHFPL2, H1-6, OR52K1, PTGDR2, CACNB4, CEACAM8, FMO5, RPS6, GYG1, TCN2, CLEC10A, MIB1, NKTR, ADAM21, PDE3B, MKI67, JADE1, CD274, E2F1, RPS3, EIF4G3, NTSR1, ZNHIT3, PLA2G7, MMP9, HLA-DRA, PRC1, CDC42SE2, MTF1, KLHDC2, MGAM, ASGR2, PLAU, ACOT7, IQSEC2, CTSF, PLSCR1, AP1S2, ZNF480, PALS1, RPL39, PLAAT2, MMP8, TDRD9, GPR68, ATP8A1, FOXM1, TP53I11, RPL11, SORT1, MPO, GRPEL2, SMOX, BAG1, GINS2, TOR1B, GPR183, KLF12, MAP2K6, CAPN1, RPL22L1, LILRA5, CCNA2, H2AC11, GADD45A, RSPH9, CBS, NADK, DNASE1L3, CCSAP, CYP1B1, DPM2, SHCBP1, C13orf46, TMEM263, ISG15, DENND6A, CMPK2, TNNT3, TMEM106B, SPI1, PNMA6A, AGTRAP, PARP10, MPZL1, BUB1, TRMT13, GLIPR1, LRRD1, CD28, DEFA3, CPNE5, MBNL1, EEF1B2, DPYS, H3C13, HJURP, CDCA3, RPL13, SLCO4A1, CAMP, PFDN5, WDR86, RTP4, NFXL1, TMEM54, ICOS, IFI44L, QSER1, ZRANB2, GPR171, SLC25A36, PTGER4, RASGRP1, BNIP3L, SMR3A, GRAMD1C, CLEC4E, H2BC5, ANKRD46, STK26, GPR88, NDC80, ANXA3, RPS7, MARCKS, KLRF1, TBC1D4, IFI6, RGS4, LKAAEAR1, PRIMA1, UBE2C, SAMD9L, TCFL5, HOXA10, MT1A, CCR1, PPARGC1A, OGT, MX2, RPL3, LDLRAD4, TNFSF15, CRISPLD2, CA4, ZNF22, ITGA2B, RPS13, ANG, OTUD6B, SLC4A7, TMEM140, ATAD1, CYP4F12, CEACAM1, LILRA3, RUMY4, SPC24, TREX1, STAB1, ALCAM, CNIH1

Column: 41598_2023_37606_MOESM2_ESM.xlsx-Moderate_vs_Controls_T2-gene_id
Caption: Supplementary Information 2
Genes (686): RPS6, ZNF302, H2AC11, H4C6, TDRD9, CDCA8, SLC38A10, G0S2, BNIP3L, ASPSCR1, ANTXRL, LAP3, KRTAP19-2, CEACAM1, CDT1, PCLAF, ITGA2B, ISG15, ZNF92, H4C4, ANXA4, B9D1, NEFL, C2, HSP90B1, GYG1, RELL1, CENPM, ZNF83, TMEM38A, BAG1, CLEC1B, DLGAP5, SLC38A5, GALNT14, CEACAM3, H2BC11, NELL2, ANKRD42, ITGB3, ANKRD34B, TROAP, OAS2, ARL14EP, SPATS2L, RPL26, CLSPN, RPGRIP1, SORT1, TEDC2, KIFC1, CIT, DBN1, CPA3, RPL10L, CACNG6, GRN, ANKRD49, RNF213, RPS27A, CDK5RAP2, IFI44, EEF1A1, WARS1, LRFN2, MT2A, MIB1, PTGDR, FBXO6, H2AC16, CDCA2, GALM, MYL9, H2AC17, HJURP, SH2D1A, CACNA1A, DEFA3, PRC1, USP18, CKAP4, RPS15A, PFDN5, AKAP9, ESCO2, TFF3, CEP55, GTSE1, GP1BB, UBQLNL, PLAG1, HLA-DQA2, MTF1, FAM117B, UBE2Q2, ZNF354B, RPL34, LGR6, ATP8A1, TBC1D4, MX1, RRBP1, KIF2C, ACTA2, KIAA1958, H3C7, CA4, PKM, SCARF1, TRAF5, RNASE1, SHISA5, NES, H2AC14, GZMA, UHRF1, LYPD2, QPCT, GMNN, LRFN1, DPYS, PI16, NECTIN2, CD200R1, MPZL1, RPL21, DEFA4, MZB1, RMI2, HDC, H2AC13, LTF, EHD3, CHPF, MMP8, MMP9, RSAD2, ITLN1, RPL15, PID1, RPL30, PBK, IGLL5, RNASE2, CDC45, TPT1, STAT1, LRCOL1, MAPK14, TRAT1, C1QB, MKRN1, CYP1B1, GAS2L1, FHL2, H3C13, CEACAM8, C1QA, GPR171, FKBP11, SOCS3, DTL, GINS1, CLC, MCEMP1, NAIP, LILRA6, DNAJB11, DSC1, COX7C, PLIN2, TTLL8, STYX, FAM76B, IFIT1, TUFT1, PSAT1, LHFPL2, MICOS10-NBL1, CCDC194, TGFB1I1, RPL27, OR4C3, SIGLEC1, VPS36, SLC26A8, EPSTI1, CHAC1, CTSA, IGF1, ZNF550, CTTN, FCAR, RPS3, STAC3, MBNL1, MT1A, GPR68, NHLH2, IFI35, CXCR3, PDZK1IP1, H2AC15, TAP1, TMC4, ABCB9, PLAUR, TOMM7, TRIP13, ADAMTS10, RTP4, PGD, TMEM161B, ELANE, CBS, XCL1, RSPH9, STAB1, TIMP2, SLCO4A1, P2RY6, CACNB4, RFX7, FCRL3, IFIT2, ZNF831, RPSA2, DHCR24, CD177, LPAR6, H2AC4, H3C10, MYBPH, EIF3E, KCNJ15, IFIT3, TXNDC5, FCER1A, NOC4L, KIF11, AGRN, H2BC5, MICU1, PHACTR1, SEC14L3, GSN, DDX60, INPP4B, UPB1, GZMK, RPL5, ANXA3, RALGAPA1, EIF2AK2, MKI67, H1-5, GADD45A, RAMP1, TRIM5, ZNHIT3, CCNE1, CAVIN3, IFITM3, ABCC3, RPL41, OTUD6B, CDC25A, SPAG5, ARHGEF11, PSTPIP2, JCHAIN, PRKACB, KLHDC8B, TK1, ASPM, ZNF540, TCN2, CCR1, NTNG2, BPI, PRSS36, HK3, LY6E, H1-0, ADCY3, HERC5, MRPS35, CAMP, ELMOD3, GPR27, MGLL, OASL, ZFP90, CENPW, PIK3AP1, WDR86, CNTNAP3B, DDAH2, BUB1, CALR, H2BC12, CCDC14, MAP2K6, CYB5R2, H2BC9, CRISP2, NUSAP1, NFXL1, FRMD3, ITGB5, CCNB2, HP, RGS4, ZNF268, TIGD3, SERPING1, GMPPB, TXNDC11, UBE2L6, JUP, FERMT3, CDC20, GPR78, RSL24D1, BBOF1, MARCKS, HPDL, CTNNA1, MT1HL1, BAALC, CYLD, LCE1B, UCK2, NOG, CLIC4, A1BG, IFI6, PNMA6E, AKR1C3, AZU1, LAMA3, SPC24, SIPA1L2, MCM4, TOR1B, FAM20A, NTSR1, RPS10, RNF11, TCTN1, OLFML2B, CDK1, IL23A, OLFM4, HMMR, DMAC1, ABCA13, BIK, LONP2, MS4A1, CDKN1C, H2AC7, EXOSC4, SKA1, MCAT, CLEC10A, H3C15, GPR162, SLC2A5, AIM2, KBTBD3, IFIH1, PDE3B, SCO2, HAGH, B4GALT5, PEAR1, GCH1, SPOCD1, RPS24, CAMK1D, TLN1, RPS17, CCRL2, TNFRSF25, ANGPT1, CYP4F12, PML, FCRL5, E2F7, RPL4, RASAL1, SLC2A3, ACOT7, OGT, RABGAP1L, ADM, RAD54L, CROT, STMN1, IGLL1, PDE4D, H3C11, MYBL2, UBE2S, APOBR, PYCR1, RPL24, PTTG1, CYP4F2, RPL7, MANSC1, H3C4, KLRB1, VMO1, CD38, COMMD6, GCSAM, RNF208, KCNN3, DHRS9, MYL6B, DNASE1L3, TREML1, PARP14, OTX1, PNPLA1, ZWINT, PDIA6, GBA1, CDC42EP1, ZRANB2, KLRC1, SDF2L1, OTP, AURKA, TYMS, NDC80, H2BC17, SIGLEC5, HLA-DRA, SELP, DYRK2, ACVR1C, TMEM119, OAS1, CFAP36, LHFPL5, RPS27, RPS6KA5, RPL13A, ALOX12, ACSM5, GPR20, PAGE2, TMEM158, PARP9, OAS3, OR52K2, KIF14, ACOX2, MARCO, GPR84, PPARG, PDIA4, RPS21, CHEK1, UPP1, H2BC14, DIAPH3, PDP1, HMGB4, MPIG6B, PHGDH, H3C8, GINS2, PGLYRP1, CCNB1, ADAM21, RPS7, GGH, RPL23, CDCA5, CCNA2, MT1B, TGM2, CMTM5, RPL39, TMEM106B, IFI30, UCHL1, MCM6, USP53, RPH3A, SESN1, TC2N, KLHDC7B, CLPB, HLA-B, FABP5, SDC1, RPS5, PTX3, AKIRIN2, SMTNL1, TMEM140, MRC2, OIP5, LCN2, SPC25, CD274, ITM2C, RAD51, H2BC13, SLC3A2, PARD3, EGFL7, SMIM1, PIF1, BIRC5, IL1RN, H1-1, HPR, SPP1, RPL35, PLIN3, BEND7, PADI4, NRGN, TPX2, LMNB1, CDCA3, EPB42, ESPL1, KLF12, DYSF, LEPROTL1, RETN, H2AC19, IRF7, UBE2C, ENHO, ZNF502, NOP53, CFAP97, PLEKHB2, AMPD2, BAMBI, TPPP3, HMGB3, C12orf57, INSL3, SH2D1B, NUFIP2, TMT1B, TCN1, ZYX, IFI27, OTOF, RPS3A, CENPF, ACOXL, EFHC2, KIR2DL4, SHCBP1, CAPN1, FSTL3, STRADB, VIL1, CMPK2, CES1, FFAR3, SLC7A5, TMEM267, POTEI, GATA2, SAMD9L, RPS18, ZBP1, RPS14, LANCL1, GBP3, MYOF, RASGRP1, GP6, ZSWIM7, FAM169A, SLC45A3, TIMM10, CEBPE, GSKIP, EEF1B2, SLC4A7, GLDC, DEPP1, EPHX2, HLA-DMB, GPR141, E2F1, LDLR, MS4A7, H3C2, MOV10, NEURL1, H2BC3, CCDC71L, MGST1, RPS23, KNL1, ETV7, KLKB1, IFITM1, CLU, ZC2HC1A, JPH4, FOXM1, HLA-DQA1, IL1RAP, MPO, IDH2, PLAAT2, POU2AF1, MTHFD1L, OR10A4, CD52, MTHFD1, GNG14, LRRD1, H3-7, RPS29, BMX, RAB20, CAMKK2, HOPX, RNF141, H2AC12, TNNT1, FAM180A, NT5DC2, PKMYT1, MCM2, RPL9, ZCCHC2, SLC25A4, RPGR, SELL, CR1, TBXA2R, CD14, IFI44L, GRAMD1C, RPL31, BATF2, PDLIM1, EPB41L3, HLA-DQB1, HINT1, RHOBTB1, F13A1, RPL13, PLSCR1, ANKRD22, KLRF1, KCTD14, GABRP, CNTNAP3, GNA15, CENPA, XAF1, ZC3H12B, PLEKHA1, SMOX, GBP1, CTSD, H4C8, MYBL1, H1-6, COXFA4, TNFRSF17, CEACAM6, TUBE1, GPR183, MS4A4A, ZBED5, TNNT3, RPL17

Column: 41598_2023_37606_MOESM2_ESM.xlsx-Moderate_vs_Controls_T3-gene_id
Caption: Supplementary Information 2
Genes (749): KLRC1, PTTG1, VPS36, H2AC4, PDLIM1, PLEKHA1, MYBL1, PEAR1, PIK3R1, PF4, OLR1, CD200R1, LRRN3, KCNA3, ARL14EP, ZNF180, EPSTI1, ASNSD1, MICOS10-NBL1, CA4, YWHAH, RPL34, MCM4, KLHDC8B, CDCA8, TBXA2R, HACE1, MPO, UCK2, H2AC17, RPS21, ASPM, DIAPH3, SPOCD1, LTF, AP1M2, RPS27L, TTC7B, ZNF22, CTNNA1, XCL1, GNG8, NRGN, MIGA1, H2AC11, F2RL3, RPL7, ZBTB32, GMPPB, SRSF10, YBX3, CDK1, COL17A1, PRTN3, BIRC5, SCARF1, PDIA5, BEND7, RNF208, IL40, TREML1, RPL9, MGLL, CCR10, NPRL3, SLC4A7, ZNF385D, CCNE1, CLK1, HEG1, HLA-DQB1, PPIB, USP53, HPDL, PSIP1, FAM20A, ACRBP, KLHDC8A, TNFRSF13B, CYB5R2, IQGAP3, LRRC59, JAM3, ZNF540, ZNF141, ZNF83, HLA-B, E2F1, NEGR1, TRUB1, CHEK1, TRIP13, SKA1, GYPE, SUCO, CAMKK2, CLIC4, H1-5, ABCA13, EZH2, RPL30, AQP10, SLC26A8, GJC2, GPR20, CDC20, CAPN1, JADE1, H2BC3, ZNF354B, ANKRD49, RPS23, GAS2L1, PTX3, ZNF675, SPARC, OVGP1, PGRMC1, LCN2, RMI2, CFAP36, ABCB6, H2BC12, CMTR2, UBE2Q2, RPS10, IRF4, RAB13, BMP6, H2AC12, TP53I3, CCDC9B, PTCRA, CD14, CENPF, FHL2, STMN1, TUBB1, FLT1, EHD3, CENPW, LANCL1, CD151, RPL31, H3C10, TXNDC5, CTSA, SH2D1B, TRAF5, PBK, HJURP, PTPN4, VMO1, PRRT4, NCR3, C1QA, GPR84, GSTM5, TPM1, PRC1, EIF2AK1, ARAP2, RICTOR, RB1CC1, RPS29, ITK, CYP27A1, ACVR1C, H4C8, PURA, MCM2, KIF14, TRIM58, CHIT1, H3C7, CNN1, HTRA1, EIF5A2, AKR1C3, ZNF383, GPR18, ATP2C2, TMEM161B, FAM76B, IDH2, CFAP97, INPP4B, MRPL3, NOG, KIF11, H3C11, MS4A1, ZWINT, GYG1, WDR86, CPA3, MMP1, CRAT, RPS5, BUB1, RAD51, CTTN, CLEC4E, TRAT1, ARL4C, ITGB5, OASL, H2AC16, EIF3E, SPC24, SLC6A12, LIPH, FAM117B, CD69, PASK, CDC42SE2, PDE2A, MZB1, ARHGEF17, MYL9, HMGB3, GP9, GSN, SPC25, CRISP2, CHST8, ZNF268, MSI2, XPA, TSPAN9, MKI67, MT-ND6, FAM169A, RPS24, GRB10, SS18L2, MITF, GINS2, MMP8, INF2, P2RX1, GCNT4, TK1, ESCO2, KCNN3, SLC7A5, CEACAM1, OTUD6B, EVI2A, CENPM, SYTL2, JCHAIN, NT5DC2, RNF10, CPNE5, CKAP4, LONP2, SLC6A8, FKBP11, DNAI2, HAUS6, RPS17, NIN, CRYM, RPL41, RUMY2, CD8A, CBS, SLC27A5, ABLIM3, RPS18, CALD1, RPS14, H2AC13, RPS27A, CNKSR1, GNA15, H4C4, HPR, SLC2A5, ANXA2R, LRRD1, RPL13A, GRPEL2, NT5M, KLRD1, HINT1, TENT5C, IGLL1, FA2H, CLEC11A, HOPX, DYNC2I2, TUBE1, TNFRSF17, RFX7, LLGL2, PDIA6, SPINK2, B9D1, PRKAR2B, RPL17, STAT4, FERMT3, PNMA6E, TFPI, PADI4, CASD1, FABP5, TROAP, ITGA2B, GALNT14, TGM2, H2BC17, BIK, AZU1, FADS2, ATP1B2, FBXL3, KREMEN1, RPS27, C1orf198, ADH5, RAD54L, PCSK6, PF4V1, UPP1, MANSC1, COG6, TMEM50B, SLCO4A1, ATAD1, ANO2, TMEM106B, TLR3, AKAP19, TMEM123, TCN1, EGF, RPL23, CTSD, VIL1, ZFAND1, RPS3A, TDRD9, CAV1, APP, TYMS, H3C4, GCOM1, UBE2C, ITGA4, RPS15A, SIAE, SLC6A4, ABCC3, CCR3, PTGDR2, MMP9, TEDC2, SERPING1, H2BC14, GLS, PARD3, CIT, DNASE1L3, MALL, MCUR1, TWIST2, MRPL42, H3C2, CD52, AMFR, OIP5, RLIG1, NUFIP2, PLEKHB2, CEACAM6, GPR174, MRPS35, IFI27, SIPA1L2, GNLY, TMEM42, ZNHIT3, G6PD, LY6G6F, GINS1, CTSG, CCL4, GRN, ZNF12, FANCI, ACTR6, PHGDH, GADD45A, SP4, ZNF14, GGH, LAMP5, CAVIN2, BIRC3, SMOX, STYX, CD177, NEFL, COXFA4, SELP, TMEM158, KLRC4, PFDN5, SORT1, COX7B, ZNF654, TBC1D4, NDC80, H2BC13, KLC3, PRKAR1B, RNASE1, RPL21, EEF1A1, GPI, COMMD6, SH3BGRL2, PTGS1, KIF2C, CEBPE, OAS1, ZBTB33, RAB2B, F13A1, PKMYT1, POU2AF1, H1-1, TGFB1I1, KLRC3, C1QB, UCHL1, IGF1, CAMP, C12orf57, MRFAP1L1, PSAT1, PTGDR, ZC3H12B, FLCN, TNFRSF25, RRBP1, CDC45, COPS2, GP6, NOP53, PLAG1, H2BC11, HSP90B1, RYK, SIAH2, LEPROTL1, ACTBL2, PRSS36, H2BC5, ITGB3, MCM10, RBM25, RSU1, NEDD4L, TMEM267, PARVB, BEX3, HDC, PTGIR, SMIM1, VWF, CDC42EP1, DMAC1, CITED4, CLDN5, CLEC1B, GPR183, RHOBTB1, RTN2, RAB32, KLRB1, TOX2, ESPL1, CCSER2, PLAAT2, GTSE1, PSMC6, KIF20A, GZMA, NECTIN3, TC2N, VEPH1, GPR65, RETREG1, VSIG4, IGF2, TMX1, FSTL3, GNAZ, CDC25A, RBM38, RSL24D1, PRKACB, ALOX12, PHC3, OGT, MID2, H2AC15, A1BG, ICOS, TMCC2, TRPM6, RORA, H1-0, CEP55, LMNA, EGFL7, CLPB, GSKIP, ZNF138, PTTG2, PCLAF, ZRANB2, RPL26, GSPT1, ZAP70, ZNF253, H2AC14, E2F7, ANKRD9, COX7C, OLFM4, IL23A, PDGFA, TIMP1, SLC38A5, FAH, DLGAP5, CTDSPL, MSN, CACNG6, KLRK1, KLF12, CD38, AURKA, CMTM5, NEURL1, ALPL, KIFC1, CCNB1, POGLUT1, TMTC3, GUCY1B1, CDCA3, PGLYRP1, SDC1, BPI, SPTB, IKZF2, MPIG6B, XK, ELANE, CLIC5, DEFA3, PGD, CDT1, ESPN, SLC38A10, SH2D1A, H2AX, MYLK, KLRF1, COMMD8, H2AC7, NEDD1, RPS3, MPL, ZFP90, FOXM1, DENND5B, SAMD14, DEFA4, OR52K2, ZNF420, DYSF, PLXNB3, TOMM7, HSF2, ZNF480, ZFP30, MBNL1, ITM2C, ACTA2, BMX, ZMAT1, H3C8, FANCA, CEACAM8, TCN2, HLTF, TFF3, TMEM119, C10orf143, SHCBP1, SIGLEC5, DENND4A, DTL, CETP, IL7R, CDCA2, CTSO, RASGRP1, DRC2, PYCR1, H3C15, RPL27, ZNF502, GCSAM, TRABD2A, ARG1, CCNB2, TUBA8, CDCA5, MT1E, THEMIS, PYHIN1, NDST1, CYLD, NNMT, E2F2, MYL6B, KBTBD3, ZBED5, STOX2, ZNF831, CENPA, TLN1, H3C6, CAVIN3, TPX2, ABCB9, LUC7L3, HAPLN3, DEPDC1, RGS4, RNASE2, SLPI, EEF1B2, TIMM8B, KRTAP19-2, DHCR24, FCER1A, INHBA, HRK, FGFBP2, CNOT6L, GLDC, SLC6A9, CEP295NL, LPAR6, CCNA2, SLC4A1, SELENOM, CRTAM, GFI1B, CD48, GP1BB, AEBP2, PDIA4, MRPL50, TMEM256, NUSAP1, IRAK3, PCOLCE2, CD3G, ITGB4, GIMAP5, NELL2, ACOXL, NTSR1, MGST1, ACOT7, GPR171, RPL35, MYBL2, DYRK2, LINGO2, SAPCD2, PPARG, CYB5R3, P2RY10, IGFBP3, ACKR1, KNL1, MS4A2, ANKRD34B, RPSA2, SMIM3, HLA-DRA, H2BC9, BAMBI, RPS6, CD3D, IGF2BP2, FRMD3, ZSWIM7, GZMK, HP, PKM, ZNF608, RETN, PTPRF, GIMAP2, CLSPN, CDC14B, KLRG1, PARP15, MAP1A, RPL39, DMTN, AKAP7, CD24, BUB3, PRR11, HMMR, CYP2F1, PIF1, SPAG5, RPS7, CHPF, MAOA, SH3YL1, TXNDC11, CD160, ALAS2, TPST1, SLC4A10, IGLL5, CLU, P3H4, LMNB1, ADAMTS10, TMEM181, MCM6, ZNF484, FCRL5

Column: 41598_2023_37606_MOESM2_ESM.xlsx-T2_vs_T1-gene_id
Caption: Supplementary Information 2
Genes (30): RSAD2, IFIT2, OAS1, IFIT1, IRF7, OAS3, ELANE, CMPK2, ISG15, XAF1, CCL2, LAMP3, IFIT5, RTP4, SIGLEC1, HERC5, IFI44, IFI44L, OAS2, USP18, IFI6, IFIT3, SPATS2L, PLSCR1, CTSG, DHX58, DEFA4, MX1, HERC6, AZU1

Column: 41598_2023_37606_MOESM2_ESM.xlsx-T3_vs_T2-gene_id
Caption: Supplementary Information 2
Genes (256): G0S2, PARP10, FBXO7, LAMA3, LCN2, TMEM272, MKRN1, IFITM1, PBX1, AZU1, DMTN, GSPT1, GYPB, IFI44, PAGE2, ACSM5, MPP1, SPATS2L, SIAH1, TRIM58, HES4, OTOA, BBOF1, NYX, KLF1, IFIH1, RIOK3, UBXN6, SLC14A1, RPL31, ETV7, BLVRB, FFAR3, RBX1, IGF2BP2, MRC2, ZBP1, NTNG2, RPL9, IFI6, XAF1, CEACAM8, RHCE, STAT1, IFI27, AHSP, IGF2, ARG1, UBQLNL, IFIT1B, EPB42, SOCS3, PITHD1, ADAM21, MAOA, LALBA, CLIC2, ASCC2, GCLC, JUP, HBG1, STPG3, HEMGN, GPR42, TMCC2, ZCCHC2, MXI1, DEFA4, PML, VCF1, ANKRD33, TENT5C, BATF2, IFI35, KLC3, TNFAIP6, SOX6, TMOD1, C13orf46, SELENBP1, OR1S1, SIAH2, KLKB1, HTRA1, CA1, TGM2, LAP3, PRIMA1, NKX1-2, VWCE, BPGM, IFIT2, HBZ, HAGH, P2RY6, GPR88, SRRD, FFAR2, SIGLEC1, BAALC, CISD2, NCOA4, SORBS3, AGRN, SNCA, TRIM10, GPR78, IFIT3, TBCEL, TTLL8, DCAF12L2, RSAD2, HERC5, FBXO6, CCDC78, YBX3, RBM38, NPC1L1, SAMD9L, DCAF12, GBP3, CXCR3, OASL, SMTNL1, OAS3, IFIT1, PRDX2, MCAT, GLRX5, MIMS2, TPT1, ARFRP1, GMPR, HMBS, CCR1, GBP5, C21orf58, GPR146, GBP1, BNIP3L, OR2W3, ASPSCR1, UPB1, DPYS, GYPA, TUBB2A, KANK2, RAB3IL1, SLC6A9, UBE2L6, SESN3, DPM2, RTP4, APOL6, YOD1, LAMP3, CROT, CTNNAL1, USP18, ZCCHC18, CD274, PDZK1IP1, LOC100996701, RUNDC3A, LTF, EIF2AK2, TLCD4, PARP14, DDX60, KAT2B, MAPK4, CEACAM6, MOV10, CD24, FAM131C, IL1RN, XK, DHX58, OAS2, RAB2B, HBQ1, PCOLCE2, ADIPOR1, GALM, DPCD, RNF11, TSPAN5, SCO2, DCT, RHAG, ODAD4, KCNQ3, BCL2L1, CRISP2, HMGB4, INHBA, SLC25A39, TSPO2, TACSTD2, ALAS2, OSBP2, FECH, DNAJA4, SLC4A1, MX1, TRAK2, MYL4, KRTAP2-1, CEP104, HERC6, ADD2, NES, PRTN3, RPIA, SERPING1, IFI44L, OAS1, LY6E, CTSG, GABRP, ELANE, LRFN2, EPSTI1, SPTB, NAIP, KLHDC7B, STRADB, PARP9, ITLN1, BAG1, OTOF, OLR1, PPARGC1A, UBB, BPI, RNF182, PLEK2, DEFA3, OLFM4, PAGE2B, KRTAP23-1, FAXDC2, ISG15, MS4A3, RPS3A, IRF7, MYB, SLC6A8, LRCOL1, TAP1, OLFML2B, KRT1, GYPC, COL11A2, TNS1, ANK1
